Paper: PMC6117231
Gene lists read by software from the paper's tables and supplementary files (Rummagene). Names were converted to human gene symbols, whatever the organism studied; row order is not kept.

Column: Table_1.DOCX-0-CD3
Caption: Supplementary Table **S1**  Click here for additional data file
Genes (24): ITGB1, CD81, CD209, CD86, GP9, CD4, CD19, CD2, PTPRC, NCAM1, CD69, CD8A, CD63, ITGA5, CD9, MCAM, CD44, CD40, PECAM1, ROR1, SELP, F3, CD24, CD14
